Paper: PMC9135298
Gene lists read by software from the paper's tables and supplementary files (Rummagene). Names were converted to human gene symbols, whatever the organism studied; row order is not kept.

Column: pone.0268977.s001.xlsx-wohg_all_sig_genes-id; pone.0268977.s001.xlsx-wohg_all_sig_genes-name
Caption: A full list of DEGs identified with their associated time point is included in **S1 Table**  Combined list of all differentially expressed genes identified.(XLSX)  Click here for additional data file
Genes (149): FOXL2NB, LHB, SLC36A1, SIGLEC10, SLC6A3, CTNNAL1, EPHA4, SPIN1, HS3ST3B1, GHRL, CHSY1, COL2A1, CLCA1, RABGAP1L, LASP1NB, MKX, GASK1B, CYP1A1, USP1, CLDN2, FIS1, C2CD2L, RIOK3, C1orf141, IL36R, TPSAB1, NEUROG3, RNF10, ALDH1A1, CISD2, MEIOSIN, CYP4F11, SAGE1, KCNG4, IL33, ZMYND11, KLF10, VWA5B2, FOXD4L5, PPP1R1B, AVPR1B, SLC66A2, SLC25A37, FAM20A, PHF2, PRG2, SNN, PDK4, B4GALNT2, NFATC3, UMOD, PIM3, GPX3, ZBTB38, IFIT1B, SLC14A1, UGT2B15, CISH, RPIA, LTB, F2R, FNDC8, TACR2, SLC34A2, CCDC15, BLVRB, UCN2, ABCG2, CA1, PRRX1, SEMA3E, SHISA3, HS6ST2, KLF11, SMC4, RYBP, CORIN, PAGE2, PAX7, ALAS2, HK3, PLEK2, PCDH15, MEGF11, SNX3, POU3F3, MIMS2, MAP3K7CL, GLRX5, TXNIP, MXI1, CLIC2, TMEM164, CACNA1E, FCER1A, NRG1, GMPR, MILR1, IL12B, TFDP1, H1-0, AHSP, GFPT2, BPGM, H2BC26, SOST, GRB7, LTA4H, NUTM1, TAGAP, LITAF, PLEKHG6, ASCL5, CREG1, GABRE, SLC12A1, RAP1GAP, NPY5R, CDHR2, IQCJ-SCHIP1, ADGRG2, MEIS1, VSTM2A, PAMR1, TMEM9, MPZL1, IGFL2, UPP1, SIGLEC15, FECH, PRDM7, RCOR2, ANKRD9, C9orf72, GFUS, KCNF1, SIAH2, GPR6, SLC25A35, ID4, RHO, CPA4, CPT1A, METTL9, LGALS3, SLC6A5, ADGRA1, ACADVL, SBNO1
